Source: Rummagene, which extracts columns of genes from supplementary tables. Genes are given as human symbols even where the study used another organism, and not in the table's order.

Genes (13): ACSL3, ACYP1, AMFR, CST3, CYLD, DEAF1, GCLM, LAMA3, PPP1R2, PRPF18, SSRP1, VWA5A, WASL
Column: 1741-7015-7-77.nxml--Gene_symbol
Caption: Further analysis of the **2**  Gene list predicting sensitivity (S) or resistance (R) to PG-11047 treatmentWASLGCLMCST3LAMA3SSRP1ACYP1CYLDPRPF18AMFRDEAF1PPP1R2LOH11CR2AACSL3

Paper: PMC2803786
